Paper: PMC11408620
Source: Rummagene, which extracts columns of genes from supplementary tables. Genes are given as human symbols even where the study used another organism, and not in the table's order.

Column: 41598_2024_Article_72355.nxml-Table_4-NCBI_gene_symbol
Genes (17): PDK4, SAA1, SAA2-SAA4, FJX1, EPHB3, LRRC4, DUSP4, TFPI2, CDC42EP5, PVALB, SCD, CPA4, NGFR, SAA2, CLDN1, SERPINA3, MYBPH
